Paper: PMC4381614
Source: Rummagene, which extracts columns of genes from supplementary tables. Genes are given as human symbols even where the study used another organism, and not in the table's order.

Column: oncotarget-06-547.nxml--Unnamed_1; oncotarget-06-547.nxml--Unnamed_7; oncotarget-06-547.nxml--Unnamed_14
Caption: We also attempted to examine whether there are associations between all **2**coefKRT14FOXC2AclyMCM2SKP2STMN1CDC20ETS2PGFOCLNCDH2LDHASNAI2VEGFCSERPINB2MKI67PPP1R15ASLC2A1BCL2L11CA9sexf0mlagelayrinx
Genes (19): ETS2, PPP1R15A, SNAI2, FOXC2, LDHA, MKI67, CDH2, VEGFC, STMN1, BCL2L11, OCLN, MCM2, KRT14, SKP2, SLC2A1, CA9, PGF, SERPINB2, CDC20

Column: oncotarget-06-547.nxml--A
Caption: We also attempted to examine whether there are associations between all **2**coefKRT14FOXC2AclyMCM2SKP2STMN1CDC20ETS2PGFOCLNCDH2LDHASNAI2VEGFCSERPINB2MKI67PPP1R15ASLC2A1BCL2L11CA9sexf0mlagelayrinx
Genes (18): BCL2L11, ETS2, VEGFC, LDHA, CA9, OCLN, FOXC2, CDH2, STMN1, MKI67, MCM2, SNAI2, KRT14, SKP2, PPP1R15A, SLC2A1, SERPINB2, PGF
